Paper: PMC7962302
Source: Rummagene, which extracts columns of genes from supplementary tables. Genes are given as human symbols even where the study used another organism, and not in the table's order.

Column: 13073_2021_862_MOESM2_ESM.docx-0-Gene_name
Caption: After DNA extraction, 8**2**  Additional file 2. Supplementary Tables. This file contains 4 supplementary tables pertaining to the NGS gene panel, detailed patient characteristics, and additional multivariate analyses
Genes (91): AGTR2 AKT1 AKT2 AKT3 ALK APAF1 APC AR ARID1A BRAF BRCA1 BRCA2 CASP8 CBFB CDH1 CDK4 CDK6 CDKN1B CDKN2A CHD4 CREBBP CTCF CTNNB1 DDR2 EGFR ERBB2 ERBB3 ERBB4 ESR1 FBXW7 FGFR1 FGFR2 FGFR3 FGFR4 FLT1 FOXA1 GATA3 H3C2 HRAS IGF1R INPP4B KDR KEAP1 KIT KRAS LAMA2 LAMA4 LDLRAP1 MAP2K1 MAP2K4 MAP3K1 MED1 MET MTOR MYB MYH9 MYO3A NCOR1 NF1 NFE2L2 NOTCH1 NOTCH2 NOTCH4 NRAS PDGFRA PGR PIK3CA PIK3R1 POLE PPP2R1A PTEN PTPN11 RAB40A RB1 RET ROS1 RUNX1 SETD2 SF3B1 STAG2 STK11 STMN2 TBL1XR1 TBX3 THBS1 TP53 TP53BP1 TP73 TSC1 TSC2 VHL
